Source: Rummagene, which extracts columns of genes from supplementary tables. Genes are given as human symbols even where the study used another organism, and not in the table's order.

Genes (6): KRT5, KRT9, KRT3, KRT7, KRT1, KRT4
Column: 10460_2024_10636_MOESM1_ESM.docx-1-Code

Paper: PMC12098484
